Paper: PMC5885990
Source: Rummagene, which extracts columns of genes from supplementary tables. Genes are given as human symbols even where the study used another organism, and not in the table's order.

Column: main.nxml--100_Dice_measure; main.nxml--TRE_in_mm
Caption: segmentations obtained using considered algorithms. Notice that Fig. 3a–g visually confirm results summarized in **Table 2**  Comparison of the Target Registration Error for the registration algorithms. Gorthi's algorithm based on prior segmentation gives better results than Vemuri's method. Incorporating Vemuri's forces in Gorthi's algorithm improved the accuracy of the methodsCaseC1C2C3C4C5C6C7C8C9C10Mean
Genes (8): C12orf57, C2, C3, C4A, C5, C6, C7, C9
